Source: Rummagene, which extracts columns of genes from supplementary tables. Genes are given as human symbols even where the study used another organism, and not in the table's order.

Genes (41): AAK1, ABL1, AKT3, AURKB, BMX, BRAF, CAMK1G, CAMKK2, CASK, CDK2, CLK1, CSNK1D, CSNK2A1, DAPK3, DYRK1A, EPHA2, FES, FGFR2, GAK, GRK5, GSK3B, HASPIN, MAP2K1, MAP2K6, MAPK1, MAPK8, MAPK9, MERTK, PAK1, PAK4, PHKG2, PIM1, STK10, STK17A, STK26, STK3, STK38L, STK39, TTK, ULK3, VRK1
Column: 43018_2022_331_MOESM21_ESM.xlsx-Extended_Data_Fig_8a-Tm_shifs_in_C

Paper: PMC8885417
